Paper: PMC4226663
Gene lists read by software from the paper's tables and supplementary files (Rummagene). Names were converted to human gene symbols, whatever the organism studied; row order is not kept.

Column: oncotarget-05-7988.nxml--E3_ligase
Caption: have been implicated in the pathology of a range of different human diseases [10, **2**]  HECT E3 ligases in human pathologiesNedd4NEDD4-2ItchWWP1WWP2SMURF1/SMURF2NEDL1/HECW1 and NEDL2/HECW2HERC1HERC2HERC5E6APHUWE1EDD/UBR5TRIP12/ULFHACE1
Genes (8): HACE1 HERC1 HERC2 HERC5 HUWE1 NEDD4L WWP1 WWP2
